Paper: PMC8285280
Gene lists read by software from the paper's tables and supplementary files (Rummagene). Names were converted to human gene symbols, whatever the organism studied; row order is not kept.

Column: pgpm-14-797.nxml--Symbol
Caption: to be DERs and their RNA expression levels were opposite to their methylation levels (**Table 4**)  The RNA Expression Levels of Prognostic GenesLog2FCMEG3MMP7SLCO3A1KCNF1RFXAPNTRK3DSCR9HCP5NAV1HOXA13HAS2CBX2HIST1H2AJSNX4
Genes (11): CBX2 H2AC14 HAS2 HOXA13 KCNF1 MMP7 NAV1 NTRK3 RFXAP SLCO3A1 SNX4
